Paper: PMC12681093
Gene lists read by software from the paper's tables and supplementary files (Rummagene). Names were converted to human gene symbols, whatever the organism studied; row order is not kept.

Column: 12967_2025_7436_MOESM2_ESM.xls-Table1-mRNA_matrix_filtered_fin-delabel
Genes (40): ADAMTS2 AEBP1 AK5 AMOT ANPEP ANTXR1 ATP8B1 BGN COL4A1 CPZ DKK3 DSC2 EMILIN1 FBLN5 FGFR3 FSTL1 GALNT5 GAS6 HSPA2 IFITM2 IGFBP4 IGFBP5 LBH LMOD1 NEDD9 OLFML3 OXTR PDGFD POSTN PTGS1 RUMY2 SLC2A10 SPON2 SULF1 SYNPO2 TAGLN TEAD3 TIAM1 TNFSF4 TP53I11

Column: 12967_2025_7436_MOESM3_ESM.docx-0-Protein_target
Genes (13): HK2 LDHA MAPK1 MAPK8 OTUB1 PFKFB3 PKM SMAD3 UBE2C UBE2D1 UBE2S USP10 USP7
